Gene lists read by software from the paper's tables and supplementary files (Rummagene). Names were converted to human gene symbols, whatever the organism studied; row order is not kept.

Genes (5): IL6 SPP1 CXCL13 CHI3L1 NEFL
Column: biomedicines-11-00425.nxml--Patients

Paper: PMC9953577
